Gene lists read by software from the paper's tables and supplementary files (Rummagene). Names were converted to human gene symbols, whatever the organism studied; row order is not kept.

Genes (17): PF4V1, CCL2, CXCL3, PPBP, CCL4, CXCL1, CCL20, CXCL13, CCL22, CCL19, CXCL6, CXCL5, CCL5, CXCL8, CXCL2, CCL17, CCL21
Column: ijms-16-12958.pdf-1-Unnamed_0

Genes (10): CXCL16, CXCL10, PF4, CXCL14, CXCL12, CCL21, CXCL9, CCL19, CXCL13, CXCL11
Column: ijms-16-12958.pdf-2-Unnamed_0

Paper: PMC4490481
